Paper: PMC12211309
Gene lists read by software from the paper's tables and supplementary files (Rummagene). Names were converted to human gene symbols, whatever the organism studied; row order is not kept.

Column: 12885_2025_14461_MOESM10_ESM.xlsx-Ark1-Additional_file_10_Correlations_between_KRAS_and_the_other_members_of_the_RAS_family_on_mRNA_expression_level; 12885_2025_14461_MOESM12_ESM.xlsx-Ark1-Additional_file_12_Correlations_between_KRAS_and_the_other_members_of_the_RAS_family_on_protein_level
Genes (16): GEM, HRAS, KRAS, MRAS, NKIRAS2, NRAS, RALA, RALB, RAP1A, RAP1B, RAP2A, RAP2B, RAP2C, RERG, RRAS, RRAS2
